Paper: PMC9270684
Gene lists read by software from the paper's tables and supplementary files (Rummagene). Names were converted to human gene symbols, whatever the organism studied; row order is not kept.

Column: v1.xml-Table_1-Human
Genes (6): DENR HBS1L ZNF598 PELO ASCC3 ABCE1
